Source: Rummagene, which extracts columns of genes from supplementary tables. Genes are given as human symbols even where the study used another organism, and not in the table's order.

Genes (23): CEBPB, DNMT1, HDAC1, HDAC10, HDAC11, HDAC3, HDAC5, HDAC6, HDAC7, HDAC8, HDAC9, HPRT1, MEF2A, MEF2C, MEF2D, MYOD1, MYOG, SMAD2, SMAD3, SMAD7, SP1, STAT5A, TGFB1
Column: animals-12-01365.nxml--Purpose
Caption: to design all primers for qRT-PCR [23] and the primer sequences were shown in **Table 1**  The sequences of primers used in this studyqRT-PCR for mRNA expressionMYOD1MYOGMEF2AMEF2CMEF2DHDAC1HDAC3HDAC5HDAC6HDAC7HDAC8HDAC9HDAC10HDAC11TGFB1SMAD2SMAD3SMAD7STAT5ASP1CEBPBNrf2DNMT1DNMT3aHPRT1qRT-PCR for miRNA expressionssc-miR-15bssc-miR-17-5pssc-miR-20a-5pssc-miR-21-5pssc-miR-92assc-miR-106aBisulfite sequencing PCRChIP-qPCRRegion IIRegion IIIRegion IVRegion V

Paper: PMC9179638
